Source: Rummagene, which extracts columns of genes from supplementary tables. Genes are given as human symbols even where the study used another organism, and not in the table's order.

Genes (14): TRIM60, TRIM27, TRIM33, TRIM21, TRIM7, TRIM46, TRIM3, TRIM47, TRIM69, TRIM25, TRIM37, TRIM77, TRIML2, TRIM10
Column: 42003_2021_1932_MOESM4_ESM.xlsx-Figure_5-Figure_5a
Caption: in dermatomyositis we use the SARA pipeline which integrates an Escherichia coli FliTrxTM random **1**  Supplementary Data 1

Genes (7): PTK2, NDEL1, APP, KIF14, ROCK2, SRGAP2, PRKCZ
Column: 42003_2021_1932_MOESM4_ESM.xlsx-Figure_5-Figure_5d
Caption: in dermatomyositis we use the SARA pipeline which integrates an Escherichia coli FliTrxTM random **1**  Supplementary Data 1

Genes (8): PRKCZ, APP, KIF14, CLASP2, SRGAP2, NDEL1, PTK2, ROCK2
Column: 42003_2021_1932_MOESM4_ESM.xlsx-Figure_5-Unnamed_20
Caption: in dermatomyositis we use the SARA pipeline which integrates an Escherichia coli FliTrxTM random **1**  Supplementary Data 1

Genes (12): TRIML2, TRIM27, TRIM69, TRIM3, TRIM7, TRIM46, TRIM10, TRIM60, TRIM33, TRIM77, TRIM47, TRIM21
Column: 42003_2021_1932_MOESM4_ESM.xlsx-Figure_6-Variola_minor_virus; 42003_2021_1932_MOESM4_ESM.xlsx-Supplementary_Figure_7-Supplementary_Figure_7a
Caption: in dermatomyositis we use the SARA pipeline which integrates an Escherichia coli FliTrxTM random **1**  Supplementary Data 1

Genes (26): IFI30, SP100, UBA7, NUP210, NDC1, HLA-DQB2, HLA-DQB1, IRF9, PTPN2, NUP214, RANBP2, OAS3, PML, ICAM1, TRIM46, NUP153, NUP98, TRIM21, IRF5, JAK1, TYK2, TRIM3, IRF4, IFNGR1, PTPN1, TRIM10
Column: 42003_2021_1932_MOESM4_ESM.xlsx-Supplementary_Figure_5-Supplementary_Figure_5b
Caption: in dermatomyositis we use the SARA pipeline which integrates an Escherichia coli FliTrxTM random **1**  Supplementary Data 1

Genes (1404): UBA1, NCKAP1L, ADAM8, LDHD, BCL9L, CSMD2, WDR44, OBSCN, SND1, HEATR9, EDC4, ALKBH4, WNT11, LRTM3, SORBS2, NCOA6, GLI2, FBH1, MECOM, MPP2, DOCK10, P3H1, PLCG2, SMIM43, TANGO6, PDE8A, APOBR, KCTD1, GNAL, ABCC10, HNF1A, OSBP2, RBM45, PITPNM3, KMT2A, HIPK4, NCKAP5, MUCL3, UBR5, FAM135B, NR1H2, ARID3B, PLCD1, GABRG1, MRS2, FAM227B, TMTC3, LTBP1, MIOX, EDNRA, HSPA12B, SAFB, SDAD1, IL32, DENND5B, CMPK2, NMT1, STK11, PTPRF, AP2M1, TTN, CDC16, WWC1, VPS8, HERC1, FAM20C, STARD13, INTS10, ANKRD28, AP1B1, GYS1, ZNF318, DENND1A, STAG2, GPR157, TRMU, THBS2, ASPM, FNDC3B, NEK11, YTHDF2, SACK1G, PTPRU, A2ML1, SORCS3, ZNF142, DSCAML1, RNF212, MAPKBP1, DDX55, CACNB1, RSPH9, LMAN2, EDEM3, ST3GAL4, ADGRD2, RACK1, GK, CHD7, PAX5, PLTP, GPRC6A, MEGF6, PRDM10, DNAH14, MEF2C, IFT172, CDON, CASKIN1, SPATA6, DYNC2H1, SLC24A1, IL6R, PPP2R3A, PLXNB3, PTPMT1, USP48, RBM15, KLC3, PFKL, PKD1L3, TAPBP, OR51F1, OLIG1, FSIP2, TBC1D10C, MCF2L, SMYD2, CELSR1, TK2, MAP3K9, FAM178B, ARHGAP36, CADPS, INTS11, NTN4, COL7A1, SKIC2, PLCG1, RAB4B, SOX6, SERPINE1, SF3B3, DIP2A, PSMD8, GNL1, LBR, RSAD2, DPY19L2, ZNF415, RAI14, OARD1, PPRC1, CS, PEBP4, PHIP, KIRREL1, SYNE1, CNNM3, MYBL1, KAT6B, SORCS1, DENND4C, SYNE2, LRP12, BPTF, S1PR5, ADGRG6, DNMT3B, PKHD1, TRPM5, DENND1B, IL31RA, SH2D2A, TMC5, ARHGEF12, SHC3, SPG11, TECTA, SIDT1, ASXL2, GIT2, ACACB, LRIT2, ZDHHC8, ERBIN, CACNA2D3, BAZ2A, MYO10, CHAC1, TAOK2, USP7, CLCN7, STAB2, AP2B1, ZNF646, SETX, HERPUD2, FRMD4A, LYST, BMAL1, ALKBH1, CC2D1B, NYAP1, NFKB2, ZYG11B, GLS, FAM81B, KEL, TMC4, PNLIPRP1, ACAN, ARID1A, LRP3, ABCC12, PRRT3, LRCH3, PITRM1, NEUROG3, MFSD6L, LIPC, PTCD2, RANBP2, KCNT2, RTTN, CTSC, PCDHB2, SCN4A, CCDC34, CNTN3, PVR, PWWP2B, RARS2, SENP3, ANKRD27, GLRA1, RNF17, NCOA3, CAPN5, MTPAP, TRIP11, RAPGEF5, MFF, CEBPA, INSR, RASSF1, NRBP2, PRRC2A, WT1, IREB2, BHLHE22, OTOG, PLEKHJ1, NR1D2, USP44, HDAC8, FGFR3, EXOG, PCNX1, DNTTIP2, TANC2, NCOA5, KAZN, RYR1, MARK1, TRPV6, VPS39, DDX11, USB1, ABCA13, ATM, DCAF8, NEB, KPNB1, PTPRZ1, HERC3, SIN3A, DBH, EML3, NES, ABCB1, BIRC6, ARFGEF1, NBEAL1, REEP4, NOP9, RNF121, TTC9C, CRK, KRABD3, PPP2R2B, PALM2AKAP2, GAL3ST4, KLC4, AGBL1, IRF2BP1, OGT, VCL, CLTCL1, POLRMT, TRPM7, C8orf82, MRPL38, P2RY2, KCNB2, ASTN2, NPL, TMEM238, BRIP1, ADAM7, FREM2, HS6ST1, LRRC49, ITGAV, FGF17, NKD1, RNF169, SYVN1, SUPT3H, TRPM6, DYNC2I2, ARIH2, KIFAP3, CLSTN2, ITPRIP, PKD1, NINL, ERBB4, NOM1, CELSR2, ARFGEF2, XPO6, MOCS1, DSCAM, YRDC, PARP1, NLRC5, TRIM21, PPP2R2C, MYBL2, MXRA5, ABCA1, AK9, ZNF366, PKHD1L1, SIVA1, RAB1A, AKAP13, UBA5, PIK3IP1, S1PR3, USP34, DCTN4, CD164L2, HAS1, MAP2, ASPHD1, THSD4, SCN8A, GPR20, B3GNT4, ICAM2, LGR4, RADIL, PHLDA3, SLC43A1, MEOX2, VWA5B1, SSBP3, MCM3, PTPRD, PRMT2, MYO1B, CD19, ZNF551, SLC7A4, DNAAF5, INPP5D, MAGEC2, JAG2, MIA3, SYNJ1, NLRP9, CEP78, HECTD3, UCN3, KCTD3, ADCY4, FBXO3, METTL26, IGFN1, GZF1, TNR, CBFA2T2, PCNX3, SDK1, MAPDA, USP13, SLC1A2, SIGMAR1, ZNF467, LETMD1, SLC61A1, KLRC3, ECT2, HSD17B2, XRN2, HNRNPF, ITGA11, ATP9B, SCARF2, TNXB, LSM7, C7orf33, CHRD, AKAP9, RAP2C, MUC16, KIF18B, RNF212B, MAP1S, CA7, IGSF10, C7orf25, BCL11A, PTPRG, KIDINS220, CAMSAP1, ZNF546, DST, BTBD3, ATP11B, SLC4A2, ITGAM, FDXACB1, SLF2, LRRC57, ENPP3, TUB, DOCK11, LZTS2, SARS2, CKAP5, ZNF425, DMXL2, BUB1, POU4F3, SORCS2, DENND4A, ABHD18, ZEB2, MUC4, KCNAB3, MON1B, MAPK8IP3, MNDA, SEMA6B, AGO2, OXSR1, HECTD1, ROBO2, RABL6, NKD2, MEGF11, SEMA4C, TOPBP1, TEX14, CCDC180, BCAN, SH3BP2, PRSS38, AWAT1, ZCCHC14, SLC8A3, SDHB, RYR3, TSPOAP1, CFAP251, C16orf89, LMO7, NUP214, ZCCHC7, WDR70, POLN, CARD19, UBOX5, AEBP1, CCHCR1, LRP6, PCNX2, CAMKK2, AKAP12, TM6SF2, CLCA4, LCMT1, WAC, FOXM1, ACTR6, ADAMTS9, MYO1E, FAT4, CEACAM21, FRRS1, WDR49, CYP2W1, PABPC4, PTPN12, TTC17, CYP20A1, UGT2B28, SCAF1, ATP13A4, ATP9A, ZFHX2, LRPPRC, CNTNAP5, SLC12A4, IDH2, FBXO17, LGALS4, CASP1, GIGYF2, NOMO1, ERBB3, SEPTIN4, COL14A1, THOC2, ZNF232, ALOX15, L3MBTL1, SH3BP1, CXXC1, NRDE2, STRIP1, EIF4G1, FARP2, ELAVL1, HIF3A, PLEKHG4, ALOXE3, VWF, RAB44, STK4, PLEC, NT5C1B, E4F1, MRGPRG, PHRF1, RAD17, LAMA3, SAP30BP, GOLGA6L2, TCF19, NOB1, PHYH, GPR149, SPRTN, SH2B3, ARMC5, DOP1A, TAX1BP1, MALT1, SLC17A9, PTPRM, ALG14, IGSF3, CSNK1A1, DPCD, NMNAT2, AP3D1, CRYL1, TFRC, MCAM, KIF1A, CDH7, WNT5A, ABCB11, FARP1, OSBPL2, NRG1, LRBA, BLTP2, FCRL5, PRAMEF4, DPP3, LRRC39, PTK7, SREBF1, PIEZO1, CDKN2C, DAGLB, SLC8B1, GALNS, KLHL31, PLCH2, SEC16B, TRIOBP, AGPS, OXTR, ITSN1, DDX20, FHOD3, ARAP2, ADCK5, COL12A1, SRCAP, ZP2, WRNIP1, USP31, ERN1, MYO6, PCDH1, DDX25, ZNF217, CACNA1C, TSLIG3C, SEMA4G, URB2, DNAH9, MNMIP1, TNK1, LOXL1, SEC24C, FRMPD1, INS-IGF2, EEF1D, ZSWIM8, TYW1, PRMT7, MSH2, NOTUM, IGDCC4, NRXN3, ARMC2, ELFN1, NEK10, ZNF605, HDDC2, RP1L1, POTEA, CACNA2D1, SLC9A5, TOR2A, ANGPTL5, RHBDF2, BRD10, COMP, PIP4K2B, SLC35A4, DGKH, TCERG1, RPGRIP1L, MORC2, TBX1, PLP1, ACADVL, RPS10-NUDT3, IPO9, CATSPERG, MBD3L2, SLC30A3, NID1, ADAP1, ZNRF2, RBBP6, LLGL2, GCN1, TEP1, LPCAT2, CLASP1, GMPR, TSC1, DSG2, STRADA, GTF2IRD1, EMB, DRP2, ITM2C, NF1, DENND10, DNAH8, COL13A1, C6orf120, FGD4, ANO8, ZKSCAN7, ITGA9, RHAG, TIAM1, RTP2, BANK1, TLK2, UNC80, DCHS2, RTL9, ZNF688, GAREM1, HNRNPU, CCNI2, GPN3, SCN3A, ASF1B, GPCPD1, SLC34A1, SCIN, COL6A5, PHTF2, GPR180, UBR4, CDIN1, APEX2, TTC22, SFI1, PIGZ, FBXL18, ELF3, MYO15A, SSBP2, DGKZ, WDR54, MKNK1, ESPN, HHIPL1, DOCK4, TMIGD3, GZMB, ADCY10, POTEG, MKI67, PPP6R1, MAMLD1, ADGRB1, PACSIN2, SCAF4, TENM4, XIRP1, CDH6, PPP2R3B, UGT2B4, DMXL1, DEGS2, PRKRA, PCM1, WDR13, MTNR1A, MET, PNPLA6, FGL1, POLL, CFAP99, OR2F2, PCSK9, ASCC3, NUMB, EIF4B, CCDC71, RIPK4, DNAH3, NAGPA, PHYKPL, ALDH18A1, ALOX12, ITGB4, DERL1, RADX, KLF11, VEGFA, C4B_2, LAMA2, EVPL, TAS2R38, GRIN3B, AMOTL2, GRM7, PGBD4, FBXW4, SDR42E1, SUPV3L1, TNS1, CDH17, RBBP7, ADAM12, ERVMER34-1, IDS, ABHD12, WDR81, ZBTB20, NOL8, PIK3R5, JAK3, GRIP1, RAD51AP2, CEMIP2, TMEM131L, KRT28, BEST1, CARM1, CELSR3, TTLL10, ADM2, SAMD11, RGL3, PRDM11, ABCA4, MYO1H, KCNC1, FBXW8, CAMK2B, DNAJC2, HDAC7, CEP250, SHISA4, NAXD, GTF2F2, SH2D3C, SOD2, IL1R1, NRXN2, ABCC1, MAN1C1, SLC35G5, LMAN2L, RUFY1, MSRA, POLM, DDX19B, SLC17A3, ASIC3, BCR, CEP170B, APBA2, IQSEC2, TNFRSF6B, PDLIM5, CA14, CSF1, LMBRD1, GANAB, TP63, EPCAM, RNF214, EFCAB13, SCN1A, NFASC, HECTD4, TMEM266, SH3TC1, WDR33, KIAA0586, PDCL, GUCY1B1, MTIF2, TRIO, FAT1, ZNF285, HTT, CBLC, DPYSL2, TBCD, DHX34, FHIP1B, UBE2O, OGFR, AMER1, CORIN, TTR, PREX1, RNPEP, CLEC12B, FGFR2, SYNPO2L, CPEB3, AMOTL1, STAB1, PEG3, SHROOM1, POTEJ, SLC35G1, UGT2A1, COLQ, IL1RAPL2, GTF2H4, PTPRK, RSL24D1, ADRM1, MTOR, TENM1, GRIN2D, C1orf159, METTL21A, AGBL3, CENPM, SLC38A9, COLEC12, LAT2, PRDM16, UNC5D, DVL3, NLRP3, EXD2, MYLK, FBN3, CLIP2, MIB2, NABP2, CAMKK1, MELTF, ALKBH6, RBMXL3, MYOM2, CLEC6A, TRPM3, OR4K15, DSG1, ALDOA, RRP1B, SLC6A11, PRSS3, C10orf67, RALGPS1, ANKS1A, SUPT20H, TGFB1, ZMYM4, ABR, THBS3, CDK13, CCDC178, GRM1, CD5, DSP, UGT2B10, DYDC1, NTNG1, PDLIM2, PCDH15, USP9Y, ZKSCAN8, FER1L6, TMEM175, YIPF5, SNX31, TTC13, NEDD1, ASMTL, ADGRV1, CLEC3A, TP53RK, KLHL12, PRDM15, CCDC88B, CSMD3, EGFL6, NUMA1, SPRYD3, SHROOM4, GRK3, SCNN1D, SASH1, RIC8B, SLC2A6, CUX1, EGFLAM, FZD2, KLK12, FNDC1, MED26, CDT1, SDK2, USP9X, H6PD, TASOR2, DDX60, CBX4, BTNL9, ZFR2, ITIH5, DYSF, SLITRK3, ATL1, ELF1, ARHGAP22, CABLES2, TTI1, TNIK, DDX54, SYTL2, SFSWAP, SH3PXD2A, DAPK1, MED13L, IHH, RASGEF1C, RGSL1, FHIP2B, MASP1, CNTNAP1, FNTA, TBXA2R, DSC1, ANKIB1, DOT1L, GLIS3, SELENOO, SPPL3, LMLN, DOCK3, NUP160, B4GALNT3, BOP1, FLNB, ARFGEF3, FAM89B, ANK3, DCLRE1B, SPTBN4, COMMD4, MORN2, SCYL1, CPEB4, SOX1, ARL13A, FLNA, ERMP1, ADRB1, COL11A2, KATNIP, IGSF8, NHERF2, PRRC2C, ERICH3, TKTL1, CDH26, WDFY4, PTCHD3, ACVR2B, ABCG5, MIPEP, ANO4, GRK2, WIF1, PEX5L, LRRC37A3, SNAP47, CTSZ, CCDC191, EPS8L2, THBS4, ZNF280D, MYRF, VWA3B, GRIK3, PIK3C2A, PACRG, LRP2, RFX7, M6PR, GLDC, GIT1, ARID2, RELCH, NPIPB5, IARS2, ADGRG2, TSTD2, SEPTIN9, SHISA8, GNA13, BFSP1, ADAM11, DAPP1, NUB1, SYMPK, MAPK8, ZNF544, SEPTIN1, HCN2, CACNA1F, GEN1, DDX51, VPS13B, SPINT2, UBE3B, MROH8, NBEA, CSNK2A1, PPIP5K1, IGF2R, TPX2, ABITRAM, ST3GAL5, UGT1A7, TNRC6C, ZNF827, CDH2, PLAT, SATB2, SLC45A4, AUP1, KAT2B, STOX2, ZNF341, CAMK2G, FKBP8, CHRNA7, DNMT1, PDK2, TTYH1, SEMA6A, MYCBPAP, MPRIP, DMPK, DNAH5, SYCP2L, EBF3, CFAP70, EMILIN3, SSBP4, PTPN5, TIMELESS, SIK3, MEP1A, MSS51, SCAF8, NOD1, COBL, NAT10, MRPL9, LIPM, GCG, SLC34A3, EPS8, FAAP100, AGBL2, PDE6B, SCN9A, MYH9, CROCC, N4BP3, HCFC1, EFCAB8, FAM91A1, ARHGEF2, CNTLN, SLC25A11, UBE2G1, LAMB2, ABO, PDS5A, FYB1, KMT2D, KCNQ5, ESR2, RNPEPL1, ANKRD13B, RAPGEF4, CORT, LMF1, FCAMR, AFG2B, KCNT1, ITGA10, GNLY, ZNF32, MAP3K5, TP53BP1, MAN1B1, KLHL35, EIF2AK4, TRIP12, GLP1R, CCDC22, DEPDC1, PRKDC, CTH, SCN5A, CADPS2, DCST2, ITPR3, GJA8, INTS8, YLPM1, PGAP4, MAGEA11, FBXO38, LCT, CATSPER1, VPS13C, MAPKAPK2, TCOF1, MYT1L, TIRAP, ZNF707, ITPR1, SACM1L, TTC31, GREB1L, BTBD8, MAP3K20, ANGPTL1, ROR2, ENGASE, SLC17A8, UGT2B7, ADAR, MAP4K1, NIPBL, HCN3, NMT2, LRP1, SLC20A1, CERCAM, STX10, TOR3A, DNAH2, SLC43A2, TAF5, TRIL, ZNF250, MICU3, OAZ3, MFRP, ELAC2, FAM184A, SLC25A27, ZNF233, EIF2AK3, HOXB3, SLC9B2, POLR1B, LRFN4, TNK2, PPP2R2A, INTS1, ECPAS, NECTIN1, GBP6, PIWIL2, TMX2, PLEKHM3, CYP4X1, PLXNA2, MYO1F, ZFYVE1, ITGA2B, TENM3, TLR1, FMNL1, KYAT3, PCARE, THAP6, CDH11, TAP1, WEE2, N4BP2, ARSF, AVL9, TRIM25, DGLUCY, NSUN2, GOLGA2, ZKSCAN2, GRIP2, MINDY4, BBS12, LDLR, UNC5C, CAMTA2, SCARB1, ZMYM1, RAPGEF3, DOCK6, ACOX1, LIMS2, SPON2, BTBD16, ANKRD17, OSBP, PACS2, TGM5, SLC25A37, DDX19A, C9, BRWD1, SLC4A11, PI4KB, GPAT2, TYK2, GGN, CHAF1A, ZNF219, ZBTB7C, PLXNA3, ANLN, SBF1, DDX49, SI, PTCH1, CD79A, SLC4A8, EHMT1, PDE1B, PLIN4, BPIFB4, FLNC, ALK, BSG, KAT6A, TDRD9, ZNF326, LRWD1, RIMS1, TMC3, WDFY3, ZMYND8, TMPPE, CFAP57, CDH23, ZNF608, CACNA1A, EVA1C, LOX, KCNAB2, TRRAP, TONSL, SEMA6C, DNAJC10, CDH20, SEMA6D, DGCR2, EGR4, EPS8L3, DNAH6, UNC13C, ZFYVE26, CDK12, NRSN1, ZNF785, TNRC18, KIF1B, TNFRSF25, PIWIL1, MARF1, TEK, NID2, ENTPD8, CDH24, DACT2, C2CD5, SYT6, LYZL1, FN1, LAMA4, SPRYD7, PIEZO2, ATRNL1, MAPK15, STK16, PLXNC1, APBA3, ATG2B, ABCB7, HPS4, ADAMTS2, NAE1, MAB21L3, EXOC3, USHBP1, UBA7, PCDH7, SSTR4, HMCN1, ZNF248, KIAA1958, HOXD9, NDUFV3, FBXO41, CLDN8, EML5, ZNF106, ZNF423, ZGRF1, CDK11A, FYCO1, GBP1, CDH9, CFAP157, PHF10, F2RL3, RPS6, PTPN18, LRPAP1, MST1R, CLSTN1, PRSS2, ATP2A3, CCNL1, HMGXB3, RBL2, HIPK2, JAKMIP3, HIPK1, EMC10, GPR179
Column: 42003_2021_1932_MOESM4_ESM.xlsx-Supplementary_Figure_5-Supplementary_Figure_5f; 42003_2021_1932_MOESM6_ESM.xlsx-HC_P20-Symbol
Caption: in dermatomyositis we use the SARA pipeline which integrates an Escherichia coli FliTrxTM random **1**  Supplementary Data 1

Genes (934): ARFGEF2, ECT2L, ARHGEF3, IGFBP3, ARHGAP33, IBSP, NOTCH1, MTCL1, ABR, PPP3CA, PARP1, EVI5, B4GALT1, ADCY10, PTPN1, FLT1, PHLPP1, USP33, SNX18, ABCC8, GJA1, DIAPH1, PLXNA4, JAK1, TSC2, PLD1, MYO18A, EPHA10, ARHGAP27, CDKN2AIP, PLAU, NID2, ATAD3A, KIFC3, ARHGAP32, PTK2, PSAP, RYR2, VWA3A, TUBD1, TNN, GIGYF2, VWA5B1, DOK5, SGSM3, CHD1L, PARP3, KMT2D, ALMS1, KCP, GPR161, DNAH5, TRIP6, SLC1A3, IL12RB1, LDLR, GRID2, RHEB, SEMA4F, RGS22, PEAK1, SIRPG, ASPH, NLRP12, PTPRO, DSG2, PPP1R12B, PREX1, RANBP3, ABCA7, RHOT2, PPM1E, SPTA1, DNHD1, NDEL1, TNIK, ARHGAP21, HDAC1, MYADM, KIF1A, COMP, PLCE1, PTCH1, PIK3R3, FGB, MYH2, ARHGEF19, TENM3, SEMA7A, ARHGAP44, DNM1, NUP98, MYRIP, KRT5, FRMD7, NR2E1, SRRT, LAMC2, NECTIN3, DNAH2, LIMS2, TUBGCP5, NFKB1, NES, DDX6, PIK3R4, PIF1, SCN10A, PLEC, KIF4A, APC, CPEB2, GP1BA, FRMPD2, TRPC6, TTLL5, DNAH6, DOCK8, DNAJC1, TRAPPC12, CTDSP1, MYH13, JAK3, NRCAM, CAPZA1, TECTA, CDH2, CDK5RAP1, DCUN1D3, DNAH11, WIPF3, MYH7, TTN, TRIM27, ST7L, CDKL5, SDK2, RIMS1, HAUS3, PREX2, HIP1R, WNT9B, IL3RA, SPAG1, CDC42BPA, IFI16, SEC13, KIF1B, RASGRP2, VWA7, KDM6A, RPL35, CADM2, OBSL1, ROBO2, MYLK, C2CD3, ADAMTS3, INTS14, DNAH8, COA8, GPR149, CFAP46, GPR20, PIEZO1, CBFB, FGD4, ETS1, EPHB1, AKAP13, MBD5, TACC1, MTSS1, RAI1, SCN7A, KDR, ANK2, DVL3, ATAD2, KIF21A, NOS3, SH3BP4, NEB, DEF6, SULF2, ULK1, WWC1, RIPOR2, DNAI1, APBB2, CTBP1, SHOC2, KSR1, PPP2R1B, IL36R, VRK1, IQGAP3, PPP2R2B, PNPT1, USP28, ADGRB3, MYO7B, POMT1, MINK1, ATP10A, DYNC1I1, AKT2, CELSR2, PRKDC, FHOD1, SIPA1L2, SMAD3, DNAH10, TXK, NUMA1, FGD5, MYPN, ITK, CPNE5, SEMA5A, ARHGAP42, RALGDS, FSCN2, KIF9, SRGAP2, ABCA1, SORBS1, SLC4A10, GRTP1, NCSTN, FBXO38, SERAC1, LRRTM1, HNRNPU, MYH4, FMR1, PTPRF, METTL3, KIF2A, ADAMTS13, ATXN2L, TRIP12, PLK4, EML2, ACVR1B, GYS1, CDH9, TET1, ANK3, TTC21A, TRIM46, CHML, CTDP1, IKBKG, TCTN1, MAP4K4, SMAD2, CLDN5, LCMT1, DOCK6, NEO1, NEBL, HSP90AA1, CACNA1H, COL6A1, SEMA6C, AFDN, PAXIP1, HFE, NAT10, MIA3, HAX1, CACNA1S, ADRA1D, FRAS1, SSX2IP, CERT1, CORO1A, FREM1, SPG11, EPB41L4A, SEMA6A, ARHGAP12, GPR4, PSMB10, LCP1, CDH4, ENPP2, NECTIN1, PLEKHA1, MSH6, FAT1, PML, RANBP2, PLAA, AKAP9, KCNQ1, CHL1, SPICE1, NEURL1, SPAG9, USP9X, DEPDC7, RALGAPB, MYO7A, PTPRK, DYNC1I2, ARHGAP17, DHX9, LTBP2, COL7A1, PCSK9, MAP7, RGMA, THBS3, NLRP1, GPR37L1, SYNPO, CCDC88A, SCIN, ESPL1, PPP2R1A, RGS14, DOCK10, PAPPA2, IMPG1, HOXB3, LAMA2, PSME4, XIRP1, MUL1, TNC, RALGAPA1, CACNA1D, TUBA4B, ITGA11, LAMB4, SULF1, SHROOM2, PRKCZ, DLL4, NOS2, FGD2, NCK1, INHBA, GNL3L, VPS35, ZMYM5, CLASP2, KIF14, EPHX2, FGA, CELSR1, CHD7, CUL4A, MEIS1, RAD50, MACF1, ARAP3, ITGA5, GH2, NR1H2, CCDC88B, NDC1, TTR, CENPI, ARHGDIG, MTOR, CSK, ICE1, DNAI4, AURKB, TTC17, SRC, MED1, CTNND2, TBC1D12, COL19A1, CREB5, TNXB, KNTC1, EGFL6, ZSWIM8, VIT, SCAI, COL4A2, NCKAP1, CACNA2D2, PPP1R12C, SMOC2, MUC4, ITGA9, ADAMTS5, HEXB, ARHGAP4, FGFR2, ARPC1A, CCND1, FADD, DNAAF3, HAPLN1, NPNT, CAPZA2, ADGRL1, ANK1, PXDN, FAM13A, NEXMIF, SON, BCL9, RBM14, ARHGEF17, FLT4, CLSTN3, LILRB4, COL11A2, KIF22, CLASP1, HDAC8, DMD, PTPA, SLIT1, APBB1, P2RY8, LLGL1, COL17A1, KDM5B, DNM2, ITGB4, GAK, ARAP2, MBP, ICAM1, NAV3, SPTBN1, MED25, TRIP11, PSD, FBXO45, LIMK2, VCAN, MYO3B, RHOT1, YWHAH, COL16A1, DHCR24, CAPN12, SLC9B2, ARHGAP31, IK, NOTCH2, UNC79, CEP68, CCDC69, DYNC2H1, CDH7, SRPX, PHLDB1, COL12A1, CYTH2, PTK2B, FARP1, MAP1A, DIPK2A, LRP1, COL28A1, CASZ1, DYNC2I2, RHOU, TSC1, DICER1, VWCE, OCRL, COL6A5, SHC3, KRT71, RIN2, CARMIL1, CDH8, RAPGEFL1, PLEKHG6, RAB29, PLEKHA7, FMN1, RANGAP1, ATRX, KDM5A, CAST, RASGRF1, SAPCD2, MYH6, TLL2, ROCK2, RASIP1, INPP5J, DCLK2, GPR21, ZNF335, RIC8B, TARBP2, FGG, CTR9, ARHGEF7, CTNNA1, MYH7B, AP3D1, CILP2, PTPRS, HDAC7, SPTB, ATP1A2, SCRIB, LIMK1, TBX21, LTBP3, MMP20, CCNF, PTPRA, IGF1R, PDGFC, SPAST, BNC2, PDE3B, RGL3, MYOM2, ALOX12, COL14A1, RUBCN, ENAH, HEPACAM2, ERBB3, CDCP2, PXDNL, PPP2R5E, SRCIN1, DACT1, ERCC3, SUN2, DNMBP, TMEM8B, CETP, SMC3, AP3S1, ADGRB2, TBC1D20, CAMSAP1, TOP2B, CDK10, LOC102723407, EPHB4, KCNE5, ZMYM4, LST1, PCNT, NELL1, ADCYAP1, PCK2, NKX6-1, ATR, SUN1, DEPTOR, LAMA3, ARHGDIB, ITGA8, HLA-DQB1, LTBP1, PLK2, CASP2, NCKIPSD, FLNC, NDE1, DPYSL5, VEGFA, CASP9, MEGF8, DYNC1H1, CLTC, IQSEC1, LRFN4, PPP3CC, ITGAD, GUCY1A1, RTKN, F13A1, VLDLR, PTPRN2, HCFC1, PPP1R9A, P2RX7, SOX11, SLC12A7, PKHD1, NGEF, DSC2, APC2, DOCK11, MYO10, HLA-DQB2, RREB1, PSMD13, RB1, ADAM10, SEMA3B, DOCK2, BCCIP, PLXNB1, ODF2, AFG3L2, PLCG2, PXN, PSAPL1, EPHA5, PLTP, WHAMM, ARHGEF1, PARP16, GPM6B, MFAP4, SPTBN2, RBL2, DSCAML1, MYO18B, TMEM108, TG, ITGAV, RPL29, MYOM1, BRCA1, CEP192, PACSIN3, XIRP2, PTPRJ, ERCC6, SOS1, COL4A4, OPA1, PRC1, SENP6, RAP1GAP, TPR, TNS1, HTT, KLC4, CLSTN1, CLN3, PARVG, COL6A3, ZMYND8, PTPRD, NID1, TNFSF13B, LRP4, VWA3B, PRLR, LINGO1, ICAM2, CELSR3, DNAAF5, LAMC3, ITGB1BP1, TMEM67, NTNG2, CLTCL1, KIF16B, DOCK4, SPIRE2, RUNDC1, TNR, FN1, DENND1B, MADD, ARFGEF1, KIF4B, BLTP1, APP, IFT172, DOCK3, SYNGAP1, RASA1, FMOD, SCN5A, SHC4, SORBS2, FRY, NEFM, MAP3K5, CSNK1D, ZDHHC8, TTBK2, SHROOM3, NPHP1, CILK1, PLA2G2A, COL22A1, APOB, FBN3, PTPRG, LGR6, CCDC125, PLEKHG2, FBN1, KIF21B, UBR5, ACTN2, LATS2, HAUS7, KRT2, GNA12, CFAP61, RC3H2, FURIN, ATM, PTK7, MTR, FYCO1, MTSS2, LAMB2, PTPRM, ITPKB, IPO5, LRRC4, ARFGEF3, ABCG1, LMOD1, DLGAP5, VASP, RABGAP1, BRAT1, IL6ST, MYH14, SPTBN5, SIN3A, CFAP54, FCGR2B, PKP4, HIPK1, ASPM, ARHGAP15, FGFR4, SMAD6, ETV1, KATNAL2, LRP2, HMCN1, PROX1, ENAM, SCUBE1, MYH1, CUL7, ACE, DNMT3B, ZW10, MFN2, TUBGCP6, TRAK1, ALS2CL, RBBP6, THBS1, RAP1GDS1, FLNA, CACNA2D1, SCFD1, KDM3A, HEMK2, PKD1, RAPGEF6, DEPDC5, CAVIN4, BCAR3, HNF4A, RPL7A, RIPOR1, FGD6, RASAL1, NECTIN4, ERBB4, ADGRB1, CSF2, TBC1D8, ATAT1, KNDC1, LAMTOR1, BRWD1, TERF1, TENM4, SRGAP1, XRCC1, ADAMTS12, CAPN9, PTPN22, DLL3, DNAH3, DUOX2, VCL, CDH5, CCAR2, CDH17, DGKI, ITGAL, CSNK1G2, MAEL, B4GALNT2, DNAH1, KIF1C, HMG20A, GTSE1, HSPG2, LAMA1, SPTAN1, SLC45A3, SYNE2, RASAL2, FLNB, ADRA1B, PTPN2, BRCA2, VAV1, NLRP3, DDX11, ADAM15, MDM2, COL9A1, TEK, ERCC6L, PAM, RHPN1, CYFIP2, VWF, MYH3, MYO15A, UNC5C, TIAM1, BMP6, PPARGC1B, ATP1B1, AP2B1, LRFN1, PHLDB2, DCLK1, MYH8, KIF17, RGS12, CEP350, HDAC6, SH2D3C, SCUBE3, TTBK1, KLHL1, PLOD2, KIF24, DENND6A, HDAC4, CDH12, TRIOBP, CDH15, DRC1, KCNE1, FBN2, PTPRZ1, WASF3, FLOT2, NF1, ARHGEF10L, HRH2, BICD1, CCM2L, NTRK2, ABLIM1, MYOCD, ANKRD53, SHANK1, FBXW8, PLK1, KANK1, GNAS, BCAS3, ABCA5, ACSL3, RPS6KA2, AXL, DNAH17, LTK, FRYL, PLXNA1, CKAP2, PROX2, DISP3, PLPPR4, FZD10, ATP8A2, RIN3, DAAM2, CDH11, MALT1, KEL, PLXNA2, DNAH9, ERCC2, KIF26B, BCR, KAT2B, CDH3, MXRA5, ARHGAP11A, MLH1, OSGIN2, NEDD9, CUL9, LAMA4, DNAH14, PIDD1, CARD8, HYAL1, INSR, CASC3, KALRN, FYN, TCF3, PLXNB2, SLIT2, WDR62, KCNMA1, BMP1, STRA6, EPB41, RIPK3, CNTNAP1, C1QTNF1, ACTR10, USP6, AGR2, MICAL1, LAMB1, RELN
Column: 42003_2021_1932_MOESM4_ESM.xlsx-Supplementary_Figure_6-Supplementary_Figure_6b
Caption: in dermatomyositis we use the SARA pipeline which integrates an Escherichia coli FliTrxTM random **1**  Supplementary Data 1

Paper: PMC7997983 (part 1 of 2)
